Gene lists read by software from the paper's tables and supplementary files (Rummagene). Names were converted to human gene symbols, whatever the organism studied; row order is not kept.

Genes (392): PLD4 PRLR GRM5 MMP3 POU4F1 CCL21 NLRP1 EPHA7 PIK3R5 AOC1 CD27 HBA2 ZNF311 KLRC2 SH2D1A HTR7 IDO2 KREMEN2 CPEB1 DNAI2 CYP2A13 SERPINB4 CIITA STAB2 GPC5 HTR3A ACKR2 CSF2RB NR0B1 PPBP MMP10 OR51B4 OR7D2 CYP2A6 PDE6G CALCB PTPN22 TGFBI COL23A1 HTR3C UGT2B17 LIPF CD3E CD80 P2RY4 CLDN16 CPS1 PLA2G5 F10 EOMES PDE10A CD44 PTGFR SMAD9 CD19 PLA2G2F HLA-DQB1 NPFFR1 LIPC ITGB2 IRS4 PPARGC1A SPN DES VAV1 ESRRB CHRM2 COL17A1 CLDN14 OR52N4 NELL2 GRM4 PIK3CG GSTA1 NQO1 ATP1A4 PAK3 CXCL9 IL18R1 TWIST1 CHRNA1 CD3G PNOC CGA SIGLEC14 CSF2 PDCD1LG2 PDZD7 HTR1A NFATC2 PSMA8 CD79B CDH2 FASLG CHRM4 NCF4 SH2D1B LPAR5 FCER1G GNRH2 FCGR3A PRKAR2B P2RY12 DRD2 ARHGAP15 CXCL11 MARCO OMD LY96 FABP6 IRF8 LPL FGR KISS1 TLR4 LTB MUC12 IKZF1 UTS2R IKZF3 BTK CRLF2 PLB1 CDH8 COL11A1 KCNU1 CXCL10 INHBE FPR1 ALOX5AP EDN2 GPX2 CNR2 CLDN6 PRSS1 CD2 ADAMTSL1 CSF1R GPBAR1 ITGAD GPR18 SLC16A1 CD79A WNT3A CXCR3 ST8SIA1 PTGDS NTRK3 COMMD3-BMI1 NTSR1 ZBP1 FLT3 PDE6B CD86 GALNT5 RAET1G EN2 SUCNR1 OXT TRAT1 ADH1C NR1I2 HLA-DRB1 PTAFR ALDH1A1 NRG4 GPR68 MS4A2 ITK ALDOB CYP1A2 C3AR1 IL7R CTNND2 CD7 CCL5 CPA3 ITGAM XCL2 P2RX7 KCNA2 HP KL AWAT2 MUC21 CCKBR ATP1A3 OR52N2 CD28 P2RY13 RET HLA-B P2RY10 CXCL13 CD1C IDO1 FAS PDCD1 HTR4 TNFRSF8 NPY1R IL2RA NPY5R GATA1 CYSLTR1 ADORA1 CEBPA CACNA1S OR2W3 GATA3 ADRB3 IL22 NRCAM CD163 AKR1B10 HOGA1 SIRPA CTLA4 PLAU MCHR1 CHST6 CCL28 PGR ADCYAP1 GPR65 CYP2S1 DSG1 COL7A1 MUC13 ADRA2A FLG BLK AVP ADAM21 CXCR5 KCNG1 CXCR1 TF CXCR2 PENK CYP3A5 CRH COL2A1 GBP2 EDA C4B GCGR IL1B TNNC2 TREM2 HCK PAX5 XCR1 EGR4 SH3GL2 HLA-G CHGB CD8A CDH12 ITGAX SPTB IFNG ADCY8 FLNA HTR1B FXYD1 NLRP3 DHRS9 IL12RB1 NMNAT2 PTPRC FGF9 FOXP3 AVPR1A ABCC2 HTR6 DCT RORB FCER1A SCN5A IL34 CBX2 CD5 SSPN UGT2B7 GBP1 COL4A3 SIGLEC15 CSF1 IVL PDE1C EDN1 FOXL1 HLA-DRB5 HTR2B ELAVL4 C1QA TNFSF13B PLA2G4A CLEC5A CTSK RXFP3 FPR2 CCL4 RGS4 HSD11B1 PDPN CHRNA7 B3GNT7 CD274 HTR3E RGS1 WNT7A REN MYH8 ADCY10 CCR6 RGS7 RGS18 PRF1 GCNT4 IGF2 GFRA1 SLA LY75 RSPO1 PTPRN2 EDARADD BAG4 OPRK1 ADGRV1 CD69 HYKK GPAT2 CLDN9 TSLP SELL MDGA2 LYZ PRSS3 SSTR5 OR3A2 GPR55 IGLL5 CD3D RGS6 GLP1R F13A1 NEUROD4 HCST AMPD1 TRPV6 CD14 CTNNA2 PTGDR HRH3 C1QC FGFR1 GKN2 CDX2 ARHGAP9 RXRG TYROBP ANXA1 TNMD RSPO3 NEB MC4R HCRTR2 ARHGAP30 SOST HRH2 FXYD2 CALCA TAGAP MMP7 GLDC HS3ST6 ELANE CD40 COL25A1 CCL3 RASGRF1 DAPP1 PRL ITGA2 VCAM1 HAO2 KCNB2 NPW CCL19 TLL2
Column: jcav13p0496s3.xlsx-Sheet1-Unnamed_10; jcav13p0496s3.xlsx-Sheet2-Unnamed_10
Caption: Supplementary table 3: Correlation network of pan-cancer  Click here for additional data file

Genes (236): CALCB CTSG FPR3 PRF1 TNFSF13B STAT4 PIP UGT2B4 NPY2R GHRH ADRA1B STAP1 HSD11B1 FABP6 ADRB3 IL18RAP OTX2 HTR4 TH CCR5 CD69 FASLG FCGR2A GABRA4 OR2L13 GABBR2 MMP8 TFF2 CCL18 GPR65 FYB1 KCNA1 LAG3 CD8A TNFRSF17 MUC7 FGF10 IRF8 IL2RB INHA PRKCB CTLA4 CD3E FLT3 PLA2G2A CXCL12 CCR2 PDCD1 IL2RG FGF7 COL8A1 OR8D1 OR51I1 UGT2B7 OR52N4 CCL25 RSPO2 SIX3 CXCL13 FCGR3B IGLL1 CD7 OR3A1 P2RY12 CD5 INPP5B CD40LG FGB POU3F2 P2RY10 SRGN PLA2G7 TNNT3 RGS18 BTLA CXCL11 CCR1 SELP IL2RA FCER2 ASCL1 CXCR5 PTGER2 CD27 CD79A DPP4 FCN3 ITGAL FGF20 ICAM3 CCL3 CHRM2 C5AR1 S1PR4 DEFA6 IL21 CDH17 GPR18 CXCL10 FCER1G CD244 NTSR1 PTGIS HRH2 CCR6 CD22 TLR10 KRT2 MMP7 NR5A1 S100A8 APOE COMP OR4C6 IFNG PRSS33 CHRM1 DNALI1 DOK2 PIK3CG FPR2 ITGB2 OASL IL5RA CD84 FCGR2B PDCD1LG2 BTK FCGR3A FXYD2 GCGR CD4 CCKBR C1QC GBP1 TAC1 ALOX15 CD3D SIRPG CCR8 KIT RXFP1 CD80 GALR1 CXCR6 GZMB LYZ KLK3 NMBR CYBB CD79B SULT1E1 SELE CXCR3 C1QB CD180 CCL13 OR2W3 FGR GRIN2A RGS7 LIPC CRIPTO MUCL1 GUCA1A IL27 LCP2 GSTA3 CCL21 SPI1 HTR5A TYROBP CTSS CD247 WNT1 TBX21 TRAT1 HRG RGS1 FPR1 CD48 PLA2G12B TNFRSF13B IKZF3 CD28 CCL4 KLRC4 TNFRSF1B DOCK2 ITK CATSPER1 GSTM5 CD226 CDH6 CCL23 KLRC4-KLRK1 P2RY13 CR2 SIGLEC1 SIM1 CXCL9 HLA-DRB1 IRS4 KCNV1 PTPRC TLR8 SLAMF1 CIITA MASP1 GCG SLA2 CCL1 LY86 PDX1 VSTM1 FGD2 CD74 GZMA ADH1B KLRC1 CCL5 GLP2R OGN CNR2 CCR4 PENK SELPLG NLRP3 FOXP3 ITGAX MMRN1 C3AR1 IL9R NKX2-2 SUCNR1 CD14
Column: jcav13p0496s3.xlsx-Sheet1-Unnamed_12; jcav13p0496s3.xlsx-Sheet2-Unnamed_12
Caption: Supplementary table 3: Correlation network of pan-cancer  Click here for additional data file

Genes (229): FPR3 UGT2B11 GBP1 ADRA1B IL2RA CHRM2 NEUROG2 SELE CCR8 PRKCB ARHGAP9 FCGR3A P2RY13 P2RX7 CD3G SELP CCR2 RLN3 KLRC1 DOK2 OR4C6 NTSR1 ITGAM FGB NMBR CXCL10 CDH6 TRAT1 CCR6 IL21 CD3E CD209 UGT1A8 SPN F13B IGLL5 HLA-DRB1 FCER1G PNLIPRP3 VTCN1 CXCR5 CD3D CCR1 CD79A ADRB3 CNGB1 PAX3 ARHGAP15 FGF10 MSR1 CXCL11 RELN PLA2G2A OR2L13 OTX2 FCGR2B SUCNR1 NR1H4 RGS1 C5AR1 CCL25 KCNC2 PIK3CG CSF1R VPREB1 CGA LIPC PTGER2 C3AR1 GZMB GKN2 CNR2 IL18RAP PTPRC PENK AZGP1 CTSS CIITA HRH2 CDH2 KIT PLA2G12B IL12RB1 FPR1 ITGAD CTLA4 NKX2-2 MASP1 STAT4 HCST TREM2 PRELP PDCD1 OR2W3 TYROBP CD48 IGF2 CD80 TLR4 ALOX5AP CLEC5A CCL5 FOXP3 COL2A1 FCN1 CCL7 CR1 SIGLEC14 CD247 TAGAP MUC5B PTPN22 CXCL9 CD19 HTR4 CASR ITK NR5A1 C1QA DPP4 IL27 PIK3R5 ITGAL POU3F2 RGS18 OR8D1 CYP11B1 CALCB DEFA5 OR51I1 CD2 GALR1 KCNA1 GPX6 IRF8 GCG CD8A CCR4 CD180 IRS4 UGT2B4 CCR5 JCHAIN NPY2R SFRP4 LYZ CD40LG RSPO1 FGF7 LTA RXFP1 ITGB2 DNAI2 HDAC9 IL2RB CXCR3 CXCL12 TLR7 GPR65 FPR2 TAC1 CATSPERD RGS7 PIM2 CXCR6 PRSS33 PTGDS GCGR ATP1A4 SH2D1A IRF4 CHRM1 CD14 IKZF1 CCL8 CXCL13 NCF4 SRGN FLT3 C1QC PDX1 CD69 CD5 CCL4 CCL14 ODAM CCKBR MMP7 MMRN1 PLD4 IKZF3 UGT2A1 TNFSF13B UGT2B7 INPP5B PRF1 DBH MYBPC2 FGR GNGT2 P2RY12 MUCL1 ELANE CD300LB CCL23 CCL21 GLP2R SLA PDCD1LG2 BTK CD79B HTR5A FYB1 GPR18 CYP2F1 CSF2RB IL2RG ADH1B KLK3 ESRRB OR52N4 GSTM5 CD28 TFF3 FASLG KLRC2 OR3A2 IL21R IFNG
Column: jcav13p0496s3.xlsx-Sheet1-Unnamed_13; jcav13p0496s3.xlsx-Sheet2-Unnamed_13
Caption: Supplementary table 3: Correlation network of pan-cancer  Click here for additional data file

Genes (266): CSF2RB OPN4 CD80 ATOH1 HNF4A ITGB2 CD180 CD7 PIK3CG HNF1A IL15 APOC3 PLA2G2A UGT2B17 SHH GCGR C3AR1 SERPINE1 ITK CD86 XCR1 CCL18 NKX6-2 EBI3 CYBB DOCK2 PRF1 LIN28A CCL5 NPHS2 GPR65 THBS2 PLAU MMP9 P2RY12 COL9A3 GLI1 PTF1A F2 ADH1B MYOZ2 CHRNB2 CCR8 CXCL13 CYSLTR1 CCR7 CTSG SLAMF1 CXCL10 CD3E FGF20 SERPINB4 CD14 TGFBI OR2M4 OTX2 APCS SELL FGB GPX3 CLDN18 FYB1 CCL22 CCR1 NPY1R TNFRSF17 BTK NR0B2 KLRC4 TRAT1 EOMES MCHR1 MYH7 FGF19 ITGAX FPR1 CACNG7 CXCL11 HTR3B FGA DDC TUBB2B LCN2 CD33 FCER2 SELENOV VCAM1 GZMA KLRC1 IL2 ASCL1 TREM1 GALR2 CD247 TNFRSF13B CXCL9 CSF2 C1QC RXRG POMC IRX4 COL20A1 FN1 FASLG PYY SLA2 SULT2A1 ODAM TYMP DPYSL5 PDX1 LCP2 KCNC2 DEFA5 NEUROG3 OR4N2 CTSS PF4 HRH3 FCGR3B SLAMF6 CD48 PRDM14 LBP DPYD LHX5 FGF8 TNFRSF9 CD40LG FGG SERPINA1 CD69 MS4A2 FPR3 RHOH P2RY10 IL2RA DOK2 ACTL6B C1QB HLA-DRB5 COL11A1 GZMB MMP11 CCL21 NPY5R CD74 GAL EMX1 SRGN MMP13 CHGA PNLIP LUM IL7R XCL2 CYP2C18 CYP2B6 CD5 SFRP2 IL2RB CCL11 S100A9 CFD HTR7 TBX21 ONECUT1 IFNG GRAP2 LY96 CCL23 CXCR6 GSX2 CCL2 CTSK MATN4 FGF4 IL1B LEFTY1 NEUROD1 COL10A1 SCTR KCNC1 PAX4 ALOX5 KIRREL2 FCGR2B GABRA1 CD8A FABP4 CCR4 CLPS FGF7 TYROBP MMP10 HTR1A NCF2 TLR2 CD84 CCL19 CCL13 FCER1A OR7G2 SELPLG RGS18 CCL20 FCGR2A CD38 IL21 ARHGAP15 GBP2 IBSP LYZ CCL3 IL9R PENK CALCA NKX2-2 CCL4 CXCR2 EPHA7 FGF10 CCR2 PIK3C2G SIX3 WIF1 FPR2 GNA15 PDCD1LG2 SI CD244 KLRK1 TCAP CSF1R HLA-DRB1 IL2RG HCK TAGAP IL18RAP GPR83 LY86 CXCR3 PLA2G1B RAC2 CCR5 EDN3 HCRT FGF3 FCER1G PTPRC HP CCL17 CCKAR OR7G3 CD3D FCGR3A HAND1 P2RY13 CTLA4 MMP8 RGS1 PRLH SPI1 S100A8 ICAM3 TLR8
Column: jcav13p0496s3.xlsx-Sheet1-Unnamed_15; jcav13p0496s3.xlsx-Sheet2-Unnamed_15
Caption: Supplementary table 3: Correlation network of pan-cancer  Click here for additional data file

Genes (261): HTR1A CD300E OR4N2 CCL23 SFRP5 PRF1 CALCA ITGAL RGS18 IL15RA APBB1IP HELT PTPRC TREM2 TUBA3E NEUROG2 HTR7 S100A8 IHH P2RY12 PAX4 CXCR6 CXCR2 ALOX5AP PTPN22 NCF4 CCRL2 ITK CYBB HK3 PIK3C2G CD69 SHH APOA2 ITGB2 FGA FPR1 PAX1 ARHGAP9 SERPINA1 TYROBP CCL3 FOXN4 CACNG6 SH2D1A CCKAR FCGR3A HOXD13 HCRT CCL4 ITGAM CCL5 GZMA FGF20 MS4A2 OR2M4 GCGR HOXD12 CD300LB NCF2 PENK OMD PNLIP FGG CD163 HNF4A IL1B TAGAP S100A9 OR56A1 CCL8 SERPINB4 KLRC1 ATOH1 GRAP2 BTK MCHR1 IL7R C3AR1 CD86 TRAT1 EOMES CCR8 SRGN GNA15 CSF2RA RFX6 GZMB MYH6 ONECUT1 GALR2 XCL2 OPRM1 TLR7 CTSK HCK SLA LY96 IL18RAP CD8A COL20A1 CTLA4 SP8 CES5A TCAP FN1 MMP9 F11 PLA2G2A RHOH ANPEP CD1C CCR1 GREM1 OR7G2 PDX1 OTX2 GSTA2 EDN3 P2RY13 IL2RB CCL11 CSF1R FPR2 PLAU POSTN IDO1 PDCD1LG2 NKX2-2 CLDN19 IL21 OPN4 FCER1A HLA-DRB1 CD180 CXCL13 CSF3R IL15 POMC TNFRSF9 VCAM1 SELE CTSS GABRG2 CCL19 FCER1G CPS1 SELL PYY CD3E SPP1 CCL17 IL2RA CXCL11 CSF2 KIRREL3 NNMT FGB PRDM14 FCGR2A FGF17 DOCK2 NPY5R FPR3 CCR2 ELSPBP1 CHRNA4 FGF7 PTF1A PF4 ODAM NPHS1 ZIC3 IRF4 CCR4 KCNC2 NEUROD1 LEFTY2 HRH3 NLRP3 UGT2B17 COL2A1 CYP2B6 TNFSF13B INSM1 CD14 PIK3CG SCG3 SLIT1 TLR4 FASLG CFD KCNH6 ARHGAP15 RXRG RGS1 FCGR2B COL11A1 PLD4 DOK2 FYB1 SIGLEC14 C1QA CXCL10 CD80 FGF19 CD2 SELENOV IL2 MMP10 CD247 GBP2 CD3D FGF8 CCL21 CXCR3 XCR1 ESRRB FGF10 CYSLTR1 NPY1R IL21R CD5 MATN1 CCL7 GPR65 CXCL9 ADIPOQ CLEC5A GAL LYZ IFNG IL2RG COL9A3 IL12RB1 PRSS3 F2 CCR7 CSF2RB MUC2 CEL DPYD CX3CR1 CD3G CCL20 KLRC2 CCR5 TGFBI ITGAX CD48 PRLHR HTR3C C1QC CD40LG GCG CCL2 NKX2-1 MMP8 GABRA4 HLA-DRB5 NKX6-2
Column: jcav13p0496s3.xlsx-Sheet1-Unnamed_16; jcav13p0496s3.xlsx-Sheet2-Unnamed_16
Caption: Supplementary table 3: Correlation network of pan-cancer  Click here for additional data file

Genes (374): ADORA2B GCAT SLCO1B3 GZMB UGT1A9 EFNB1 FCER1A MAP4K1 TAS2R50 IL20RB HPN IL23R MMP2 PLCB2 IL23A CTSV CCR6 DOCK2 HLA-DRB5 CD8B IL1R2 TACR3 CCR9 NRTN IL10RA GLI1 TRAT1 FGA ZAP70 OR10AD1 TNFSF9 SIGLEC1 CCL22 SLAMF1 CD8A COL17A1 TSLP FGB ADRB3 LY86 CXCL9 C4BPB FPR1 SUCNR1 CD4 APLNR TP63 SHH CRP FGF18 MYH8 IRF4 IKZF3 KISS1R NMUR2 GNGT1 FCER1G SCN2B ERBB4 PFKFB4 C1QC PTGER2 C3AR1 CXCR2 CCL3 CD70 RHOH NT5C1A CD7 SI GABBR2 BMP4 PCSK9 AGRP PROK1 CYP2C9 SLAMF6 CXCL14 IL1B HCK IRF7 CASP5 CTSS ADH4 XCR1 CYP26C1 CR2 CYP2C18 CCL20 GNGT2 PHGDH MMP11 CXCL10 GZMA CD244 POU2AF1 CCR7 PNOC IHH PLA2G7 ARHGAP30 GNMT CR1 PLCD3 GSTM1 CCR1 HAO2 ALB AOC1 SIRPG UGT1A6 CYP2B6 NCF2 CD33 MATN4 CD22 SYCE1 IL22RA1 AIM2 BCO1 FOXJ1 UGT1A10 DUOXA2 WNT10A FGF21 MSX2 OR52W1 CD180 NPSR1 IL7R KLB CIITA CYP3A5 HCLS1 SELP MC4R IL2RB UTS2R F13A1 CD27 CD48 SMPD3 CXCL3 OPRK1 RUNX3 IL24 CCR2 IL15 CDH2 MUC17 RASGRP2 TNNC2 MMP1 P2RY10 CD69 ACTG2 ICAM3 CEACAM6 SULT1E1 PLEKHO1 CDH6 FPR3 PAX5 C1QB ACKR2 C5 CCL13 DKK4 PTAFR IFI27 MYH2 CCL17 LCP2 MYPN DRD1 TYROBP CD38 AMY2A CSF2 GZMK MYH7 LPAR3 MMP7 GDNF IMPA2 ADM TAGLN OAS2 USH1C CD226 LY96 S1PR4 ISG20 OR7A5 GAMT FGD2 TFF2 PROC IL1RN SLA2 GPR132 DES DOK5 NKX2-5 UGT1A7 CYP2S1 VIPR2 NRG1 WNT1 TNNI2 KERA HTR1E CCL19 ST6GALNAC2 GPR55 ARHGDIG CD74 CXCL13 NEB ARHGAP15 ADRA1B CCKBR TLR10 MYH6 CD3E TNFSF11 TF HLA-DRB1 NRG2 CCL18 MFAP5 NRG3 PIK3CG NPFFR2 FOXP3 CYBB CCL2 PTHLH EOMES ACTA2 CD79B S1PR5 UGT1A1 APOL1 TBX21 GALR3 FBN2 DUOXA1 LEF1 LGR5 EFNA2 PRSS1 PLCE1 RAG1 MMP10 SOST IL7 FCER2 HTR1B CYP26A1 GPR18 CCL23 CCL21 IL18RAP XCL1 TAGAP CTLA4 CD40LG GPX2 LTA GRIN3B P2RY13 CRIPTO FCGR2A CCL5 PIK3C2G CYP2F1 IL9R CD5 NRP2 WNT9B EPHA5 KISS1 BLK ST6GAL1 HTR2B PDCD1 CCR8 SPI1 AMH FGG DPYSL5 LAG3 CD79A ANPEP GPC5 HAVCR2 IL2RG DOK2 PRKCB RAC2 FASN PVALB SERPINA1 ITK CDH17 LYZ CHRM3 GALNT5 IL1A WNK2 ST6GALNAC1 CXCR3 CCR4 TFF1 KLRC4-KLRK1 CNR2 SARDH TPM2 F2RL2 TNNI3 MUC13 MYBPC3 GATM HPGD LCT CD247 IRX4 CD3D FGR NTF4 EGF PTPRC CCR5 P2RY14 HS3ST2 SCNN1G ARHGAP39 OR1L8 GLI2 CP RGS20 OPN4 DUOX1 HOGA1 CHST6 NMU FGF23 WNT8B GPR65 HCN1 AICDA LCK SELL CXCL5 KCNA7 IRF8 EREG ATP6V0A4 HVCN1 STRIP2 GLP1R CD28 FCGR2B UTS2 ARTN GSTT2 GRP AGT NOS1 PLA2G1B SELPLG ALDH3A1 TCN1
Column: jcav13p0496s3.xlsx-Sheet1-Unnamed_18; jcav13p0496s3.xlsx-Sheet2-Unnamed_18
Caption: Supplementary table 3: Correlation network of pan-cancer  Click here for additional data file

Genes (377): CD247 AMY1B IRF7 ARTN CCR4 CCR2 PIK3R5 GFRA2 OR52N2 TNNC2 PTCH2 SH2D1A ADRA1B NRG4 KLB TFF3 MGAM HCLS1 CXCR2 SOST S1PR4 ZAP70 GPR55 SUCNR1 NRG1 IL1A CYP2S1 CCR6 NKX2-5 APLNR NELL2 SIGLEC5 CXCL10 MAP4K1 PRSS3 S100A9 HS3ST1 NPHS1 SULT1E1 CXCL9 CCL19 RND1 ARHGAP9 FGG ASPNAT CASP1 S1PR5 SFRP4 CCL2 NTRK3 SDR16C5 AK5 CD8B GSTT2 FGR CHRM3 OPN4 EOMES SPN NMU TRAT1 AKR1B10 PAX5 CCRL2 IL2RB PLA2G2A PTAFR IL7R MUC17 TAGAP CD1C TRAF3IP3 CFP CCR5 HTR2B MMP1 FPR3 GPR18 CXCR3 ERBB4 SMC1B HLA-DRB1 CSTA TNNI3 TREM2 DUOX1 CD3G ADH4 JCHAIN CCL8 CYP26A1 AMHR2 CCL3 PLA2G10 FCER1G GATM CYP2C18 GALNT5 RGS20 SELL F2RL2 AMY2B CCL17 IGLL5 NOS1 NKX3-2 FPR1 IL1B ABAT PIGR ITGAL IFI30 C4A ALB CD3D CHST6 DOCK2 MFAP2 FGF19 PLA2G1B P2RY14 VDR CSF2RB CD40LG PRSS1 MYH6 OR10AD1 C1QB TLR7 CD69 LYZ AGMAT HLA-DRB5 SGPP2 KCNS1 SERPINA1 KLRC2 ACKR2 AGT CYP26C1 FGF18 GSTM1 NEB WNT8B QPRT MYH7 SPIB GZMB CCKBR PDCD1 PTPN22 UGT1A1 DNAH11 ALOX5AP CD48 CD38 TAS2R50 MMP2 NCF4 LPAR3 LGALS9 PAX9 FCGR2B ARHGAP39 HOGA1 GRIN1 WNT1 CYTH4 CNR2 GFI1 CDH6 F5 GRP C8B CCL21 GLI2 UGT1A10 UGT1A8 DES GLP1R CXCL5 GCNT3 CCR1 CXCL13 PSAT1 TACR3 NPSR1 PLCB2 IL22RA1 IL15 DUOXA2 TF CD2 ANPEP ADM CES5A CTSV NPFFR2 SHH FGB SHC3 EGF SELP PNOC NMUR2 KISS1R WNT9B HPR GNG8 NRG2 NCF2 CD180 CIITA CYP2B6 UGT1A6 OR52W1 TNNT1 SLA GCAT GPR65 TNFRSF11B CTNND2 RYR2 USH1G VIPR2 NRG3 PRKCB GPC5 FGD2 TSLP MUC13 CD300LB SIGLEC15 COL9A3 XCR1 UGT1A9 PIK3C2G TFF1 GRPR HEPH MC4R SI GAMT CCL23 PTHLH NR1I2 OAS2 XCL1 C3AR1 IL12RB1 UGT1A7 DOK2 MMP10 RHOH MYH8 IL2RG OR7A5 C1QA GDNF IRF4 CATSPERG IRX3 PROK1 PDE6G HAO1 EPHA5 RAB7B CCR7 DUOX2 HLA-DQB1 HS3ST6 IL1R2 BMP4 GPBAR1 UTS2R GSTA2 POU2AF1 LTB TPTE2 CCL20 LEF1 CALB2 FABP6 IL10 SCNN1B RUNX3 PEX5L LY96 KISS1 LCK FGA IKZF3 IL23A FCGR2A CD8A ARHGAP30 CD300E IL24 DRD1 EPHB1 PIK3CG ISG20 CD79A GNGT2 ARHGAP15 LGR6 CD27 P2RY13 IHH CD79B BMP5 FCER1A CEACAM8 IL23R CD3E CKMT1B IRF8 MFAP5 PLCD3 PTPRC DPYSL3 GABBR2 CCR9 GALR3 SCNN1G CARD11 IFI27 ADRB3 MYBPC3 GPR132 TPM2 TP73 CCR8 PLCE1 CSF2 CTSS MYOCD BLK ITGAM PRSS33 CXCL3 TNFRSF9 HTR1B CRIPTO HTR1E UBASH3A IMPA2 OPRK1 P2RY10 CXCR4 ITK CYBB CD19 DHRS9 HCK LMOD1 FOXP3 OR1L8 TYROBP MATN3 HK3 ADORA2B GPX2 C1QC PRELP CCL5 TH MMP7 ODAM CD28 CDH2 RAC2 CYP2F1 CD5 ACTG2 AMY2A CYP2C9
Column: jcav13p0496s3.xlsx-Sheet1-Unnamed_19; jcav13p0496s3.xlsx-Sheet2-Unnamed_19
Caption: Supplementary table 3: Correlation network of pan-cancer  Click here for additional data file

Genes (441): SIGLEC14 CD7 CD72 TNNC1 THBS1 CD3D BMP5 KISS1 GABRB3 CXCR4 INPP5D CFP GZMA CFD OR1J1 TSHR NPS OR4C6 CD247 CD69 GBP2 KYNU PLAUR SLC32A1 CXCL9 ARHGAP45 APOL1 PTGIR HLA-DRB1 MYF5 SELP KCNA3 CCR6 TNFRSF4 HS3ST2 GDF6 OR56B1 CYP2S1 ICAM3 RAC2 PF4 ZBTB32 CCL7 CD70 CALCR HSD11B1 NLRP4 LTF WIF1 IL7R NOG HTR1B NGEF CACNG3 DNAH8 GALNT15 UCP2 TRAT1 GATA3 RARRES2 TNFRSF1B TACR3 FGF23 SFRP1 BTK FXYD2 CD3E CD74 HTR3C IL21 DES MMRN1 IL2 C1QC P2RY14 CD86 CCL21 XCR1 IL12B IGFBP1 SCTR PIK3R5 LSP1 IL5RA FGR OR1J4 EPHB2 TNFRSF9 CD48 C3 DAPP1 IKZF3 RPS4Y2 FPR2 CSF2 CD3G HAVCR2 TREM2 IL18RAP CACNB2 CXCR5 NT5E MYF6 P2RY13 ALOX15 IL18R1 C3AR1 FYB1 CCL25 TACR1 TNFRSF18 MMP9 CNR2 RHOH CXCL2 C6 XCL2 WNT7B PLIN1 GBP1 OR8K5 AGRP SKAP1 MYL1 WNT16 MPO RORC SRGN MYOD1 LCT CD8B TNFSF13B LTA MYBPC1 LEFTY2 SELPLG TAGAP FASLG CYP1B1 KCNA1 GRIA1 CXCL10 AICDA HS3ST3A1 CYSLTR2 ITGAL GPC5 HLA-B SELL ITGA8 CACNG2 ISG15 EPHA7 DNAH5 SERPING1 PTPRC PLA2G4D FLT3 HCK CD180 KLRD1 PLCB2 CYP7A1 CAV3 CD4 SLC11A1 CCL4 GP1BA SECTM1 FCGR3A TLR8 DNAH9 IRF1 CXCR1 NCF2 TAC3 HCAR3 ARHGAP30 CD8A CD14 LYZ CD40LG MYO18B FCER1G ADIPOQ CD2 KLK3 PLA2G5 SLA2 NPY IL2RB BLK HP CARD9 RGS18 CD209 TNFSF10 RAPSN CCR8 IRS4 GNA14 SYK HLA-DRB5 MAP4K1 CSF2RB CCL22 ATP1A2 CXCL16 ANPEP NPY5R CD27 XCL1 IFNG SPI1 CD28 TMSB4X ALDH1A2 SH2D2A SERPINA1 TNNI2 CCL1 GPR18 UTS2 IRF8 LCK CD244 HRH3 GCK BLNK CXCL13 CYBB CXCL11 PYY PDCD1LG2 CXCL12 MTNR1A P2RY10 GZMB VSTM1 NPBWR1 LIF CDHR1 PRF1 HS3ST3B1 COL8A1 TNFRSF10A CCR4 HBZ CD274 FPR3 EBI3 TYROBP CIITA SFTPA2 GPR132 PRKCB CTLA4 CR2 TYMP UCP1 ALOX5 NPY1R UGT2B4 C5AR1 ARHGAP25 SERPINE1 BCAN SSTR3 KLRB1 PRDM1 CLDN16 IL10RA CACNG4 CD84 HTR7 ZAP70 CSF1R MYL4 PDCD1 CATSPERD ABI3 PAX5 CCL8 CD38 CALCB CCR5 PLAU SLAMF1 F5 WNT1 COL19A1 C4BPA OR52N4 ADH1B LCP2 CXCR3 COL24A1 CD5 IL2RG ENTPD3 UGT2B17 LGR5 PROKR2 LY86 ARHGAP9 PTGFR PMCH HCLS1 CD79A BIRC3 C1QB IRF5 CCL23 POU2AF1 KRT8 RASGRP1 GPR65 CCR2 CD40 IKZF1 KCND2 KCNA4 IL18BP IL15 S1PR4 CDH17 HK3 IL12A IL9R HTR2C CCL11 DGKI CCR7 CCR1 MMP7 CCL19 CYTIP SOX2 UTS2R ITK CD79B TNFRSF13B OR52N2 CCL2 FPR1 CMPK2 IFI30 ITGB7 MASP1 CD80 GRIA4 PNOC CCR9 IL2RA LIPC SIGLEC1 DCC PTGDR IL18 SEMA4D KCNF1 ELMO1 MYL2 FOXP3 CYP2C8 LIN28A OR5AK2 PTGER2 CYSLTR1 OSM P2RY6 ALOX15B PLA2G7 DOCK2 TNFSF8 LAG3 GPC3 TBX21 PIK3CG COL4A3 FCN2 IL1B PITX1 CHRND PNMT WNT9A FGD3 LEP IGFBP3 LHX8 ADH4 TNNT2 CHRNA1 LRRC4C FGD2 PLCG2 GREM2 NTSR1 TNFSF11 GALNT5 CXCR6 SOCS1 NMU CCL5 FCGR3B GPR83 PROKR1 PTX3 OR1E1 TLR10 ADCY8 VCAM1 GREM1 NR5A1 DOK2 MEFV COL10A1 FST CCL13 LPAR5 PDE6H TNFRSF17 NOD2 ABCC3 ITGB2 NKX2-1 ADRB1 PTAFR NR2E1 SIGLEC15 OR5AU1 ALPP AKAP5 VEGFC SLN BDKRB1 CD19 ICAM2 SH2D1B PTGER4 TREM1
Column: jcav13p0496s3.xlsx-Sheet1-Unnamed_21; jcav13p0496s3.xlsx-Sheet2-Unnamed_21
Caption: Supplementary table 3: Correlation network of pan-cancer  Click here for additional data file

Genes (439): FOXP3 CCR8 IKZF1 TYROBP FPR1 CP LCT NPY1R CCL5 OR4C6 ALOX5AP NPBWR1 CYSLTR2 CD180 CHST15 IL2RG CACNG6 CSF2RA KCND2 TAC3 CSF2RB PAX5 XCR1 GABRG3 PIK3R5 ITGAD SH2D1B HTR7 IL27 TACR1 LGALS9 IL2RB SOCS1 ARHGAP9 DNAH8 CALCB NT5E F5 IL18R1 CD28 GATA3 CCL23 SFTPB PLA2G5 GP1BA OR10G2 CARD11 CCRL2 LYZ CXCL13 ZNF365 PF4 IL21R C3AR1 TNNT2 HCK ADRB1 VSIG4 C6 AKAP5 TAGAP FPR3 WNT1 NMNAT2 CR2 SPN PRDM1 ADH4 IL21 SRGN IKZF3 PTGIR CD3E BLNK MYBPC3 DHRS9 SKAP1 CYP2C8 CCR4 SEMA4D MUC2 NCR2 CD300LB GBP1 C1QC FASLG CXCR3 FABP6 LEFTY2 PDCD1 COL24A1 CD209 ZAP70 PLAUR HCAR3 PNOC PIGR CCL25 CD3D CLDN2 ALOX15 NKX2-1 CFD PIK3CG NPY PIM2 CLDN19 P2RY13 COL4A3 CD27 PRSS1 FYB1 SYK THBS1 OR1E1 TNFRSF11B ABI3BP TACR3 FBP1 NPS IL2RA ITGB2 UCP2 PROKR1 CXCL9 OR52N4 SIGLEC6 CIDEC NTSR1 MYF5 CCR7 ITGA8 KLRD1 IL12A DGKI FOXJ1 PLD4 CXCL2 GPC3 ELMO1 CCR3 CSF3R ATP1A2 GPR18 C5AR1 WNT7B NGEF SYT1 TNNC1 ICAM2 IL15RA CCL4 CACNG4 IFNG TMSB4X GPX2 PMCH IGLL5 OR8K5 TNFRSF9 BDKRB1 XCL1 PTGER4 DAPP1 CD69 LIPF TNFRSF4 UCP1 MYL4 FCGR3A ADIPOQ KRT18 BMP7 GBP2 CACNA1G UGT2B4 MMP9 BTK CD3G CD1C HSD3B1 WNT16 POU2AF1 GCH1 CIITA NR2E1 CHRNA1 ALOX15B FCN1 IL11 CD48 GZMB CXCR6 CD40 CACNG2 MYBPC1 GPR65 CLEC4M INSRR TNFSF10 XCL2 FGF9 PTPN6 PLN ZBP1 HCLS1 CD8B IL10 PSTPIP1 ARHGAP45 IGF2 TNFRSF18 MME TLR7 CCR9 PLCG2 PTGFR P2RY6 APBB1IP MYO1F KISS1 GALNT15 NPY5R CCL11 AGRP P2RY14 LPAR5 MASP1 OR56B1 HLA-B GNA14 FGD2 TNNI2 SH2D1A CD8A NT5DC4 CCR6 CAMP NCF4 KCNA4 CLEC5A ISG15 FLT3 CYSLTR1 CD7 SIGLEC14 TNFSF13B CFP CXCL12 PDPN PRL UTS2R SPI1 C1QA LCK INPP5D IRS4 OR5AU1 CXCR1 KCNA3 TNFRSF8 LIPC IGFBP3 IL2 IL12RB1 CXCL16 GPBAR1 CCR1 ENTPD3 CD80 PROM1 JCHAIN CD72 RORC IRF1 SLA CCL21 CD40LG CD274 PTGDR BHLHA15 CSF1 PDE6H NOG NMU NCF2 ITK S1PR4 CR1 CCL2 OR1J4 CYP2S1 RAPSN SRPX2 CD163 IRF8 ADAMTSL1 GPR132 CD1D NR5A1 RSPO3 PTPN22 CALCR COL4A4 VCAM1 DPP10 CD247 CTLA4 JAK3 CCR5 IL15 CDH15 IL1B ADCY8 ITGAL HLA-DRB5 CD79B TRAT1 NR0B1 DOCK2 IFI30 DES CYBB NNMT CXCR5 VEGFC CD38 MAP4K1 SMOC1 KLRC1 CCL8 IL18RAP CCL19 IDO1 TREM2 CSF1R CEBPA HPR SELL CD5 TNFRSF1B BMP5 PTAFR EPHB2 COL19A1 IL7R ITGAM CD14 GZMA IDO2 CD300E PDCD1LG2 PROKR2 COL8A1 MMRN1 FCER1G CXCL11 PTGER2 FPR2 FGR ADH1B LTB ARHGAP30 PRKCB KCNA1 AMPD1 SLC11A1 PLAU WNT9A SERPINA1 ATP1A4 RHOH DOK2 PRF1 TSHR PLA2G4D PYY MYL1 MTNR1A MYOD1 SOX2 UGT2B17 RGS18 CXCL10 PTPRC DBH FGD3 WIF1 BLK C3 CCR2 HLA-DQB1 KCNU1 SPIB ARG1 CSF2 C7 KCNC2 HTR3A CD2 CCL7 SIGLEC11 CNR2 SERPING1 SIGLEC15 CD19 CD244 HK3 ARHGAP25 PLCB2 SH2D2A IL18 HRH3 GAD2 VAV1 CD86 SYTL1 UNC5C SFTPA1 MLN P2RY10 BCAN IL12B HLA-DRB1 GPC5 LTA SSTR3 HTR1B LEP OR52N2 CXCR4 EPHA7 HLA-G DCC OR5AK2 UBASH3A SELP IRF5 NTNG2
Column: jcav13p0496s3.xlsx-Sheet1-Unnamed_22; jcav13p0496s3.xlsx-Sheet2-Unnamed_22
Caption: Supplementary table 3: Correlation network of pan-cancer  Click here for additional data file

Genes (536): CD180 FPR3 RSPO2 TACR2 CCKAR DPYD NKX2-5 TYROBP CCL4 TYMP VSTM1 SLC2A2 CD48 CALB1 ADRB3 SLC22A2 SFRP1 KCNA4 CACNG7 DOK2 WIPF2 KCNMB1 CCR8 TFF2 SIGLEC1 ARHGAP15 ITK KCNS2 PPP1R14A OR4D6 IL9R IL6R HPGD OTC DAB1 CD3D IGF1 QRFP FGF6 LMOD1 GCG IL22 MYBPC1 HRH2 CHRDL1 ARTN CD40LG CALCA GABRA5 BSN PIK3CG JAM2 FGB CACNG4 OR52H1 ADH4 CCR2 CASR KCNA5 OR52N4 PROK1 CFC1 FGF4 KCNK4 KLRB1 RDH8 PLA2G4A VCAM1 FCGR2B IL2RA DAZL SELP COL14A1 GCNT4 CYP3A4 ADCYAP1R1 HLA-DRB1 PDE7B GPR65 SCTR UGT1A1 IL21 CD14 MAP4K1 ZIC1 PFN2 CASP1 ENTPD8 KRT10 MSX2 RSPO4 IGLL1 PROK2 OASL LCP2 PDE6G ASCL1 OPRD1 C7 DRD1 WIF1 OR2L5 CR1 IRS4 ABI3 LY86 EPOR MAFA DAPP1 PTGIS CXCL11 HOXD11 GNG7 IL1B CHRD RARA GRM8 IL24 SDC1 EOMES ACE2 OR56B1 PGR CD36 IL18RAP PPBP NTSR1 PNOC CYP7B1 MT2A CD4 MATK ERBB2 ZBTB16 DBX1 MTTP LEFTY2 P2RY10 CYP1B1 EBI3 RGS7 C3AR1 CD70 TRAT1 ADRA2A HCK LYZ DPYSL5 IL1RN SCG3 PHOX2B HAND2 FMO2 GRIN2A CCL13 HCAR2 ARHGAP30 MADCAM1 CSF1R ICAM3 QRFPR GALNT15 CD247 IL10RA HCN2 P2RY6 WNT3A RGS10 PENK SOX2 GZMA MUC17 FLT3 LCE1D TNC APOC3 C5AR1 CXCL10 PTAFR IFNG KCNA3 TRPV6 FABP4 MYOZ2 ANXA1 KCNE2 FZD10 CD3E TAGLN RIMS1 P2RY13 ACTG2 P2RY14 ADH1B CXCL9 HRH3 PYGM PDILT SLIT1 CNR1 TREM1 IL12B GPR18 PDE1B NKPD1 DOCK2 POU2AF1 CER1 CD86 UGT2B17 NPSR1 FXYD1 NKX6-2 FASLG PLA2G2F ACKR4 CMA1 BIRC3 GALNT14 FOXJ1 HPSE2 GNGT2 CD27 PTGER3 GJA3 FPR2 TNFRSF17 MMP7 SH3GL2 ACTN2 PPY AMDHD1 APOA1 PTGER2 HLA-DRB5 GHRL CLDN18 ITGAL HSD11B1 GBP2 CCR7 SYPL2 CRP IL2RG IL17A BLNK GALNT8 KCNK10 OSM KCNC1 IKZF3 DNM1 FST ENTPD3 CTSG KCNA1 SP7 RET SNAP25 TBX21 PTGFR CCL5 GHR IGFBP1 CDH2 NPY1R GZMB OR1J2 SELL PDCD1 RASGRP2 PLA2G5 TLR8 KCNV1 PCSK1 CCL17 CCL25 KCNQ5 SULT2A1 GATA4 ALDH1A2 ADH1A MUC21 HSD3B2 GRM4 CYSLTR1 FGF10 CD33 MYL9 GPR119 SLAMF1 FCER1G ITGA8 ADRA2C GABRA3 KCNH7 F13A1 CCR5 C1R BAMBI PLA2G7 CRIPTO ESR1 CCL23 LEP SPI1 HTR2C CNTFR OR13F1 BLK HTR1A CD69 XCL2 HTR7 FCGR3B TLL1 STAP1 SST ANPEP ARHGAP6 IL5RA OR4C6 CNR2 COL9A3 STAT4 CXCR6 RIC3 SRGN HSPB8 PRKCB KCNQ2 DLX4 GNAT1 SEMA6D TNNT3 FGD2 TLR1 GABRA1 PITX2 CCKBR CCL3 GBP1 DLX5 SCGB3A2 CCL18 IL2 PLIN1 CR2 CDC6 RAB3C GPD1 AIM2 PRL ACTA2 SYT1 ICAM1 TNNI2 SERPINE1 GNG4 LAG3 ABCB1 OR52K2 IRX6 HRH4 ITGB2 C8A ARHGEF6 NOS2 ATP1A2 JAML FCGR2A TFF1 C6 CDH9 PTPRC PLA2G1B TUBB2B ADRB2 CD28 MMP1 FOXL2 PLA2G2A HTR5A FFAR1 CD38 BIN2 RIMS2 MMRN1 MYCN EYA1 GAST NLRP3 KCNG1 CCL22 C1QA IL2RB CFD PDCD1LG2 CCR1 CXCL13 CCR6 TNFRSF13B BMPR1B TNFRSF9 CD8A GCNT3 GFRA3 RASGRP1 APOE C1QB REG3G CD84 GPR55 S100A8 CD80 KREMEN2 RSPO3 ITGAX NPY5R IL7R GPC5 BMP5 IL22RA2 UGT2B4 IL6 APOA2 RGS18 MEFV FYB1 GALR1 FGF7 IKZF1 GREM2 HPGDS HP P2RY12 GREM1 HK3 CCL21 GSTM5 OR1Q1 KRT1 SHH NPR1 RHOH SPTBN5 LTF ADAM28 CXCR3 VEGFD TNFSF10 CD226 EFEMP1 TPM2 HCLS1 MAPK8IP1 NMUR2 CD274 ENTPD2 UTS2 CHGA FCER2 CALML5 MMP10 SELPLG RXFP3 RSPO1 RGS1 C1QC OR1J4 XCR1 CCL1 CXCR5 CD244 CHRNB2 CYSLTR2 FCGR3A DLX2 CSF2RB FPR1 CHRM2 TNS1 ARHGAP20 CCR4 CD22 FGF2 CD74 ST6GALNAC1 BTK HDC ZAP70 WIPF1 ELANE ATP4A DACH1 TUBB1 ITGA4 KCNH2 NEUROD1 CCL19 PDIA2 ADCYAP1 RBP1 CSF2 SLA2 S1PR4 CYP2C18 CD79A MS4A2 CXCR2 GPC3 CD79B GRIA2 MYLK LTA LBP TAGAP TAS2R60 PIK3C2G NKD1 CIITA KLRC4-KLRK1 APOA5 ALOX15 SORBS1 COL4A6 HTR1E CYP2C9 PPP1R3C FCER1A COL19A1 AXIN2 OR2T3 CAV1 HTR3E MEOX1
Column: jcav13p0496s3.xlsx-Sheet1-Unnamed_24; jcav13p0496s3.xlsx-Sheet2-Unnamed_24
Caption: Supplementary table 3: Correlation network of pan-cancer  Click here for additional data file

Genes (536): PLA2G4A NPR1 IDO2 KCNV1 TNFSF13B ENTPD3 P2RY10 MYLK3 LYZ RSPO1 ACTG2 PCSK1 SST C4B PROK2 IDO1 CCR8 MUC17 INSM1 CYP3A4 CLEC5A CD8A SELL AMPD1 ARHGAP9 DSCAM TLR6 BMPR1B ARHGAP20 CCR6 TREM2 UNCX UGT1A1 FCGR3A COL14A1 SPI1 ITGAX DKK1 ITGA4 EPOR CYSLTR2 OASL APOA2 KCNH2 FCER1A SYPL2 JCHAIN CASR CD247 TRPV6 IL12B PTAFR CD36 CD3E CYSLTR1 OR52K2 GPR65 HTR1E IFNG KCNK4 ADCYAP1R1 CSF1R HTR3D DNM1 IL2RG CD48 GABRA3 SLC2A5 SLC2A2 HS3ST6 FLT3 RBP1 CXCL13 PLA2G1B MYL9 S100B GSX1 NTRK1 C8A CCR1 DLX6 RGS1 CD3D PITX2 NMNAT3 CYP17A1 RHOH KCNIP1 ATP4B GCNT3 IRF4 INHBB RPE65 MTTP IGLL5 RSPO2 CCR7 WNT11 HCAR2 ADH4 IRS4 GFRA1 APBB1IP BMP5 HCAR3 SRGN GALNT14 CASP1 CAV1 ACTN2 TLR1 ANPEP OR56B1 GABRA5 CSF3R MAP4K1 APOC3 GNGT2 KRT10 LCE1E SEMA6D CD274 C5AR1 GCG CD19 CD86 WNT3A LDB3 ADCYAP1 FXYD4 CCKBR GALNT15 LHX3 CXCR2 DES ZAP70 SELP COL9A3 CYP7B1 GLIPR2 FOXL2 AXIN2 ADRA2C OR52H1 HCN1 DAB1 MYLK FYB1 RORB CLDN17 CD80 APOA1 IL2RB CD27 MYBPC1 WIPF1 UBASH3A KCNG1 VEGFD C1QB CXCL11 MUC16 XCL2 TAS2R60 APOL1 PAX1 FGF19 OR52N4 OPRD1 IL21R BMP7 P2RY6 TLR7 HES6 CHRD CLEC2D FOXJ1 SLC22A2 CCL14 KCNQ2 CAMK2B CER1 CHRDL1 NNMT PTGER2 CIITA CD79A ARHGAP30 FPR2 MMRN1 RXFP3 FGF2 ADIPOQ CD1C MMP3 SLA OR3A2 CCR2 QRFPR BLK TUBB6 HRH4 CXCR5 ADH7 MYOCD KCNE2 ATP1A2 CALCA P2RY13 HAND2 OR1J2 LEFTY2 CDH12 NTSR1 ENTPD2 TFF1 IL24 PPP1R12B ADRA2A HLA-DRB5 FOXH1 CD38 HPGDS OR2T3 TNFRSF11B IL17A C1QA ITGAM IL2 OR13F1 OR2L5 UGT2B17 SORBS1 FGF6 ELANE FGFRL1 CPS1 KCNMA1 NRCAM FFAR1 DOK2 MUC21 GPC5 RGS18 PRL LMOD1 KCNQ5 TACR2 PTGFR IKZF3 KCNK2 VPREB1 MARCO SIGLEC5 KCNS2 CCL21 MMP10 TFF2 TNC RGS7 GNG7 RELN DPYD BMX GAS1 ERBB2 CD79B CSF2RB SPN PTGER3 LEP TNNT3 CFD KRT2 FPR3 PPBP GZMB SLIT3 CRIPTO ALDOB S100A9 GSX2 HSD3B2 FGF7 PLA2G2A NPY1R CD300E KCNC1 MSR1 C1QC FCGR2B KCNA1 MMP1 COL23A1 SDC1 P2RY12 BAMBI CD300LB TYROBP IL2RA HCK CCL25 ADRB2 IL22 ICAM1 PIK3R5 PDE7B NLRP1 CD69 GBP2 IL6R SLC26A3 FCER1G FGF10 ANXA1 POU4F1 DRD1 CHRNA4 COL19A1 SERPINB13 IL18RAP CCL4 SH3GL2 IL12RB1 GRM4 DAPP1 MFAP5 GBP1 GDF6 EYA1 LGR6 XCR1 IGF2 GPC3 NPY5R RIMS2 TAGAP ADH6 NOS2 SPIB NTRK2 ACE2 STRA6 IKZF1 ANGPTL4 PIK3CG ANGPT2 JAM2 GFRA2 PGR ZBTB16 SIGLEC14 CNR2 CCR4 CCL23 CD1D RSPO3 CD163 APOE HTR1A SHH GREM1 GH1 HLA-DRB1 PLA2G5 SP7 GSTM5 CDH2 PTPN22 ITGAL ARHGAP15 CNTFR HTR5A WIF1 CXCL9 ITGAD ARTN GAST RIMS1 GYS2 PNOC ITGB2 SIGLEC6 IL7R CCL5 RET GZMA GPR55 ADRB3 ADH1B FASLG NPSR1 CLMP PNPLA7 CD180 EOMES GPR18 CCL3 GKN2 QRFP PLA2G2F ALOX5AP HP PRKCB GATA4 OR1J4 ARHGAP25 SCG3 KCNA4 CD209 PTPRC PLXNA4 P2RY14 CHRM2 BLNK ALOX15 FGD2 CCL17 NKX2-5 ZIC2 CYP1B1 PDIA2 PDCD1 CR1 NKX2-2 ITGA8 UGT2B4 C1R KCNA3 HTR7 IL1B COMMD3-BMI1 ALDH1A2 CD2 CLGN CTNNA2 ABI3BP DAZ1 SYT1 CYP2C18 F13A1 OR4D6 PLIN1 IFNL2 RGMA NKPD1 TRAT1 IL6 TGM3 CXCR3 KCNH6 C8B SOX2 CCL8 PCK1 ARHGAP6 CD3G MAFA KCNH7 GRIN2A GHRL GALR1 CSF2 HPGD S1PR4 LTB CPLX2 GCNT4 KREMEN2 ITK RARA CXCL10 GRM8 GNG4 SH2D1A CD14 SPAG6 IGF1 CCKAR TUBB2B C3AR1 NMUR2 DACH2 BTK PENK GPAT2 STAT4 HRH2 FGB CSF2RA UNC13A TPM2 CCL19 PROK1 ENTPD8 CCR5 MYH11 VCAM1 CD28 CCL7 IL21 ASPA RASGRP2 HPSE2 ASCL1 MS4A2 CD40LG CNR1 NLRP3 CTNNA3 HCST HSPB7 ALOX15B HOXD12 PDE6G CIDEC COL4A6 CXCR6 MME PSMA8 FPR1 HLA-DQB1 GALNT8 ECM1 OR4C6 PDCD1LG2 FST UROC1 CYP2C9 TNFRSF9 C7 HCLS1 MMP7 FAM170A HRH3 RGS10
Column: jcav13p0496s3.xlsx-Sheet1-Unnamed_25; jcav13p0496s3.xlsx-Sheet2-Unnamed_25
Caption: Supplementary table 3: Correlation network of pan-cancer  Click here for additional data file

Genes (264): OPRK1 PIK3C2G CALCA FGB CD74 SELENOV GZMA GRAP2 SELL MC4R GPR55 KCNH5 CD8B LAG3 PNOC RHOH PTH2 CSF1R PLIN1 ATOH1 RAG2 DLX2 QRFPR CCL22 TRAT1 FEV SCGB2A2 SIGLEC14 CD4 PLG C3AR1 CD40LG HSD11B1 ZAP70 WNT16 DDC C1QC TNFRSF13B OR7D4 WNT7A CD70 PDCD1 PLA2G2A CXCR6 CD3E MMP8 PIK3CG LY96 TNFRSF1B MYF6 IL18RAP GRIN2B LCN2 CCR4 IL17A CD3D CCL23 IL2RB ICAM3 FCER1A MUC21 GSTA3 CD79A RGS18 C1QB ASCL1 SERPINB4 AQP2 GABRA2 FCER2 CCL1 GRM5 PPY CCL17 CHRM1 OR11H4 SLAMF1 TNFRSF9 DRD5 FYB1 PTF1A PDIA2 UTS2 FCGR2B DOK2 SRGN OMG SFRP5 ITGB2 FPR3 HP CD84 CCKBR LTF MEPE CCR7 CTSS RGS7 CCL18 LY86 PPARGC1A S1PR4 IFNG CXCL10 PLA2G4D CCL19 MUCL1 IRX4 CD14 CD7 BMP4 CD28 COL9A3 MAFA CD27 GPR65 SERPINA1 P2RY12 CCL5 KLRD1 MUC2 NCAN HTR6 PRSS1 HRH3 GPR18 PDCD1LG2 KLRC1 CCL3 IL2RA FOXP3 FCER1G MMP9 IKZF1 FCGR3A PRF1 GABRA6 IL9R HLA-DRB1 KNG1 SIRPG CCL21 OR2T33 FCGR2A FPR2 NKX6-1 C9 UPK1A TLR10 CYP3A7 CD38 NEUROD1 RAPSN MYOG FPR1 CD244 NKX2-1 TLX1 HPGD CXCL11 CD5 CYBB IGF2BP1 MYOD1 OR2T8 GPR17 OTX2 SGCG PTPRC CYP2C9 FGA LCP2 RGS1 PROKR2 FGD2 PLA2G4F CD274 LYZ IL7R GALR2 SIM1 CD180 LSP1 PAX5 CD80 CCR2 NLRP4 FGF4 NCF2 NPFFR2 CCR6 EPHA8 CD48 MMP1 TYROBP TAGAP RAC2 PMCH PAPPA2 HTR1E P2RY10 CXCR3 GHRH KCNQ2 KCNG3 ARHGAP36 CD33 KCNA3 CD226 TFF2 SLC18A3 SPI1 CCL4 EOMES ITGAX CXCL9 P2RY13 NPSR1 BLK CD86 PVALB KCNE4 CCR8 SLC5A1 CCL20 NTS UTS2R SLA2 FGR IL2 MUC13 CXCL13 CCL13 FGF3 IL2RG CTLA4 SIX3 GZMB XCR1 PROK2 GCGR SLC2A2 SELPLG ARHGAP15 ITK HAVCR2 APCS CD247 DOCK2 UGT1A6 PNMT GNAT3 FASLG ABI3 LIN28A TLR8 CD8A CXCR5 GAL TNFRSF17 GCK CCR5 HLA-DRB5 LCK
Column: jcav13p0496s3.xlsx-Sheet1-Unnamed_27; jcav13p0496s3.xlsx-Sheet2-Unnamed_27
Caption: Supplementary table 3: Correlation network of pan-cancer  Click here for additional data file

Paper: PMC8771530 (part 3 of 4)
